Paper: PMC11807217
Source: Rummagene, which extracts columns of genes from supplementary tables. Genes are given as human symbols even where the study used another organism, and not in the table's order.

Column: 41420_2025_2334_MOESM2_ESM.docx-0-Human_Genes; 41420_2025_2334_MOESM2_ESM.docx-1-Mouse_Genes
Genes (8): AKT1, CDK4, CDK6, HDAC1, HDAC2, HDAC3, ILK, PPARD

Column: 41420_2025_2334_MOESM2_ESM.docx-2-Primary_antibody
Genes (8): AKT1, CDK4, CDK6, HDAC1, HDAC2, HDAC3, ILK, YAP1

Column: 41420_2025_2334_MOESM2_ESM.docx-3-Primary_antibody
Genes (9): BAX, CDK4, CDK6, GAPDH, HDAC1, HDAC2, HDAC3, ILK, PPARD

Column: 41420_2025_2334_MOESM2_ESM.docx-8-Gene_Name
Genes (10): CCDC88A, CPPED1, DENND1B, FEM1C, GRID2, NADK2, ODF2L, PLSCR1, PPARD, PTPN4
